Source: Rummagene, which extracts columns of genes from supplementary tables. Genes are given as human symbols even where the study used another organism, and not in the table's order.

Genes (6): FUT1, IL1B, LTB, MPO, SOD1, IL6
Column: OMCL2021-4475968.nxml--Abbreviations

Paper: PMC8528604
